Paper: PMC9168240 (part 1 of 4)
Source: Rummagene, which extracts columns of genes from supplementary tables. Genes are given as human symbols even where the study used another organism, and not in the table's order.

Column: Table_1.xls-Sheet1-Unnamed_1
Caption: from the work of Olah et al. (18) More detailed information is listed in **Table S1**  Click here for additional data file
Genes (156): ABCB4, ABCB9, ACAP1, ACHE, ACP5, ADAM28, ADAMDEC1, ADAMTS3, ADGRG1, ADRA1D, AFTPH, AIF1, ALOX15, AMBP, APBA3, APOBEC3G, ARHGAP22, ARPC4, ASCL1, ATP8B4, AZU1, B2M, BARX2, BCL11B, BFSP1, BLVRB, CA8, CA9, CASP5, CCL1, CCL17, CCL2, CCL20, CCR4, CD19, CD1B, CD209, CD27, CD28, CD74, CD8A, CD8B, CD96, CDC14A, CDH11, CDH3, CDH5, CDH7, CDKN3, CELF4, CHI3L2, CHODL, CNGA4, COL1A1, COL4A2, COLEC12, CORO7, CSF2, CSF3R, CST7, CX3CR1, CXCL8, CXCL9, DACH1, DUSP4, EDNRB, EFHB, EGR3, EIF3L, ETV6, EYA2, FBXL16, FBXO2, FLT1, FN1, FOXP3, FTL, GFAP, GNG8, GPR12, GTF3A, GZMK, H1-2, HES5, HLA-A, HLA-DQB1, HLA-DRA, ICOS, IDO1, IFI44, IFIT3, IFNG, IGSF6, IL10, IL17A, IL18RAP, IL1R1, IL3RA, IL4, IL5RA, IL7R, JAM2, KIR3DL2, KLRD1, KLRG1, KNG1, KRT5, LFNG, LGALS1, LHFPL6, MAN1C1, MARCO, MBP, MKI67, MPO, MRPS6, MS4A1, MYL9, NEUROG1, NKG7, NOS2, NOS3, OLIG1, OLIG2, OMP, PCDH11Y, PCDH20, PDCD1, PDPN, PGGHG, PMCH, PRG2, PRKCQ, RASD2, RHOB, S100B, SELL, SERPINE1, SIRPG, SLC17A6, SLC32A1, SLC39A12, SOX11, SOX2, SPRY2, STARD3, STMN1, TBX21, TNF, TOP2A, TRA, TRD, TSPAN8, VCAN, VEGFA, WNT7A

Column: Table_1.xls-Sheet1-Unnamed_2
Caption: from the work of Olah et al. (18) More detailed information is listed in **Table S1**  Click here for additional data file
Genes (152): ABCA8, ADAM28, ADAMDEC1, ADRB2, AFAP1L2, AHI1, AHSP, AIF1, AIM2, AMPD1, ANKRD16, ANKRD55, ANO3, APOBEC3A, APOC3, APOL6, ARG1, ARHGAP24, ATM, ATP6V0E1, BANK1, BCL11B, BIRC3, BMX, BPI, BRSK2, C1QA, CCL17, CCL22, CCL5, CCL7, CD160, CD2, CD274, CD3D, CD40, CD5, CD52, CD8A, CD8B, CDH13, CENPF, CLDN5, CLEC7A, COL15A1, COL1A1, COL1A2, CRTAM, CSF3, CSPG4, CTLA4, CTSG, CXCL1, CXCL10, CXCL13, CXCL5, CYP4A11, CYP4F3, CYYR1, DOLK, EBI3, ELANE, ENKUR, ERBB2, ESCO2, FOXC1, GAD1, GAP43, GFAP, GNAL, GPNMB, GZMA, H2AC8, HAPLN4, HIGD1B, HLA-B, HLA-DRA, HLA-DRB1, HMGB2, HSPB1, IFI44L, IFIT2, IFITM3, IFNB1, IGF2, IL17A, IL18RAP, IL2, IL4, IL5, ISL1, ITIH5, ITK, KCNH2, KDR, KIR3DL2, KLRF1, LFNG, LGALS4, LILRB2, LRBA, LTA, MAPK4, MBP, MMP9, MRC1, MS4A1, MS4A6A, NANP, NDC80, NEUROD1, NOVA1, NT5E, NTF3, NTSR2, OLIG1, OLR1, OSTF1, P2RY12, PCDH20, PSORS1C2, RBP1, RORC, RRAD, RUNX1, SERP2, SGK1, SIX1, SLC17A7, SLC1A3, SLC2A13, SLC7A3, SOX10, STARD13, STAT5A, TANK, TARP, TCL1A, TGFB1, THBS4, TMEM119, TMSB4X, TNF, TNFRSF11A, TSPAN1, TTC3, USP6NL, USPL1, VASH1, VEGFB, VEGFC, WNT7B

Column: Table_1.xls-Sheet1-Unnamed_3
Caption: from the work of Olah et al. (18) More detailed information is listed in **Table S1**  Click here for additional data file
Genes (148): ADCY8, ADGRG2, ALOX15, ALOX5, ANGPT4, ANXA3, APBB2, APOBEC3A, AQP4, AQP9, ARMC3, ATP8B4, BACH2, BCL2A1, BLNK, BPI, BTN3A3, BTNL8, C1QB, C1orf162, CA8, CAMP, CCL1, CCL4, CCL5, CCL8, CCND2, CCR5, CCR6, CCR8, CD2, CD244, CD247, CD3D, CD3G, CD4, CD40LG, CD8B, CDO1, CELF4, CERK, CETN3, CHRNA4, CLDN10, CLU, COL1A2, COL4A1, COL5A1, COX4I2, CSF1R, CTLA4, CXCL11, CXCL12, CXCL2, CYTH4, DACH1, DCN, DHRS2, DKK2, DSCAM, DUSP4, EGR2, EIF5B, EZR, F13A1, FGF10, FLT1, FMN1, FOXO1, FST, GAD2, GADD45B, GATA3, GFAP, GMEB2, GMIP, GNLY, GRB7, GZMB, H2BC5, HLA-C, HLA-DMA, HLA-DRB1, HMGB2, HSD11B1, IDO1, IFIT3, IFT38, IL10, IL13, IL17RA, IL1B, IL2RB, IRF7, ITGAX, ITK, ITM2A, JAG2, KCNA6, KCNQ1, LDB2, LRRC17, MBD2, MEIS2, MIPEP, MMP2, MOBP, MRC1, MS4A1, MSR1, MYO7A, NEUROG1, NRGN, OTX2, P2RY12, PCLAF, PDGFRA, PGGHG, PNISR, PREX1, PRTN3, PTGIS, RAMP3, RASL11A, RIGI, RPLP1, SCG5, SEMA4D, SLC19A1, SLC7A1, SOX9, SPON2, STMN4, TAC1, TBL1Y, TGFB2, TKTL1, TNFRSF13C, TNFRSF4, TPSAB1, TRIM29, TWIST1, USP9Y, VEGFC, VEGFD, VTN, XCL1, ZNF747

Column: Table_1.xls-Sheet1-Unnamed_4
Caption: from the work of Olah et al. (18) More detailed information is listed in **Table S1**  Click here for additional data file
Genes (146): ACTA2, AHI1, AOC3, APOL3, ARHGAP24, ASGR1, B2M, BACE2, BACH2, BANK1, BCL11B, BHLHE41, BMP2K, BMP4, BPI, BTNL8, C1QA, C1orf54, CAMK2A, CASP5, CCL13, CCL20, CCL26, CCL28, CCL3, CCL5, CCL8, CCR5, CCR7, CD163, CD1E, CD2, CD247, CD28, CD38, CD3E, CD4, CD5, CD74, CD8B, CDH22, CDH4, CDK2, CENPA, CHGB, CLCA4, CNGB1, CNOT1, COL3A1, COL4A1, COXFA4L2, CR2, CRMP1, CRTAM, CSF1R, CSF3, CTSB, CTSG, CX3CL1, CXCL13, CXCL5, CYBB, DEFA5, DOK5, DOK7, DONSON, ERG, FAM111A, FGF3, FHOD3, FLT4, FPR2, GDPD5, GET1-SH3BGR, GNLY, GSTA4, GZMH, GZMM, H4C3, HLA-DPA1, HS3ST3B1, HSPE1, HTRA1, ICOS, IFI6, IFIT1, IFITM1, IL10, IL21, IL5RA, ITM2A, KCNA1, KIR2DL3, LAG3, LAMP3, LCN2, MMP1, NCR1, NEUROG2, NINJ1, PAQR8, PCNX1, PDGFC, PDZK1IP1, PF4, PGAP3, PLA2G6, PLP1, PNOC, POLR2J3, POU4F1, PRF1, PROCR, PRR5L, PTGS1, RAMP1, RORC, RPL41, RUNX1, S100B, SCN3A, SLAMF1, SLC18A2, SLC1A1, SLC6A1, SLIT2, SNRPN, SOCS3, SORBS1, SOX10, SOX2, SPATA13, SPON1, SULT1C2, TAC1, TCL1A, TGFB3, THBS1, THRSP, TNFRSF18, TRMT2B, TWIST2, UBD, VCAM1, VSTM4, XCL1

Column: Table_1.xls-Sheet1-Unnamed_5
Caption: from the work of Olah et al. (18) More detailed information is listed in **Table S1**  Click here for additional data file
Genes (147): AAK1, ACD, ADAP2, ADGRE1, ADM, ADSL, ANO2, APOL6, ARL4A, ASGR2, ATM, BANK1, BCL7A, BMP4, BPI, C1QB, C3, C3AR1, C5AR1, CCDC102B, CCL11, CCL14, CCL17, CCL22, CCL3, CCL4, CCND1, CCND2, CCR2, CCR4, CCR7, CCR8, CD160, CD247, CD27, CD3D, CD3G, CD8A, CD93, CDK10, CHL1, CLC, CMKLR1, COL3A1, CPA2, CPNE5, CSF1R, CTLA4, CTSD, CTSW, CXCL13, CXCL8, CXCR1, CXCR3, CXCR6, EMX2, FBXL7, FBXO2, FCGR3A, FGF2, FGF9, FKTN, GAL3ST1, GIMAP6, GJA1, GZMB, GZMK, HLA-DOB, HLA-DPB1, HS3ST3B1, ICOS, ID3, IFI27, IGF2BP3, IL12RB2, IL17RA, IL22, IL6, ITGA1, ITK, ITM2B, KCNJ15, KDM6B, KERA, KIF6, KIR3DL2, KLRC2, LCK, LRRC3B, MGP, MMP12, MMP3, MOG, MSLN, MYO7A, NEU4, NEUROD1, NEUROG1, NTM, NXPH2, OAS3, PAXBP1, PCDH9, PCSK1N, PDCD1LG2, PDE5A, PDLIM2, PENK, PHF10, PLA2G6, POSTN, PRR5, PTGR3, PTGS2, RGS1, RPS4X, RWDD2B, SATB2, SGCA, SIRPG, SLC1A3, SLC25A29, SLC25A44, SLC6A11, SMC2, SOX5, SP140, STAT1, SULT1C2, TAP1, TBC1D31, TBX21, TIMP3, TMEM255B, TNFRSF10C, TNFRSF17, TNFRSF9, TNFSF10, TOP6BL, TP73, TPSAB1, TYMS, VAV3, VWF, XCL2, ZBTB7C, ZEB1

Column: Table_1.xls-Sheet1-Unnamed_6
Caption: from the work of Olah et al. (18) More detailed information is listed in **Table S1**  Click here for additional data file
Genes (146): ACTA2, APBB2, APOE, AQP9, ARHGDIG, BEND5, BLK, BST1, BTLA, C3AR1, C5AR2, CAMP, CCDC102B, CCL13, CCL18, CCL4, CCNE1, CCR10, CCR7, CCR8, CD2, CD244, CD27, CD28, CD33, CD3D, CD3G, CD4, CD74, CD8B, CDH5, CDKN2A, CDKN2AIP, CEACAM5, CENPE, CHST12, CLDN11, CLGN, COL1A1, COL5A1, CST3, CXCL8, CXCR1, CXCR2, CXCR6, DCLRE1C, DKK3, DLX5, DPP6, EDNRB, EEF1A2, EGLN3, EGR1, EIF2B2, EVI5, FABP4, FAM167B, FAP, FGL2, FOXP1, FOXRED2, FXYD1, FZD10, GLG1, GLI1, GNLY, GREB1L, H2AZ1, H2BC21, HLA-DMB, HLA-DPA1, HLA-DQA1, HSPH1, HTR2C, ICA1, IFIT2, IKZF4, IL10RA, IL1R2, IL21, IL4I1, IQGAP2, IRF5, ITGAM, ITK, KCNH2, KIR3DS1, KITLG, KLRB1, KLRG1, KLRK1, LPAR6, LY86, LYVE1, MAG, MEFV, MIF, MME, MMP12, MS4A2, MSR1, MTCL1, NALCN, NCAM1, NCOR2, NCR1, NOTCH1, NUP107, NXPH1, OLFM1, PALD1, PDIA4, PGCKA1, PLTP, PNMA2, PNOC, PPFIBP2, PTH1R, RASGRP1, ROBO2, RPL10, SF1, SLAMF1, SLC1A2, SMCO3, SNAP25, SOX9, SPEF2, SST, STAT4, SYNDIG1, TAP2, TARP, TFRC, TNFRSF13B, TNFRSF9, TRAPPC9, TRAT1, TTN, UNC5A, VTN, XAF1, XCR1, ZAP70, ZEB2, ZNF208

Column: Table_1.xls-Sheet1-Unnamed_7
Caption: from the work of Olah et al. (18) More detailed information is listed in **Table S1**  Click here for additional data file
Genes (143): ADAMTS5, ADAP2, ADORA3, AHI1, ALDOC, APBB2, APCDD1, APOD, ARRB1, AURKA, BLK, BMX, C3AR1, C5AR1, CAMK2B, CASP5, CAVIN3, CCL17, CCL18, CCL19, CCL23, CCR10, CCR3, CCR6, CD22, CD226, CD244, CD247, CD27, CD28, CD33, CD3D, CD3E, CD40LG, CD68, CD80, CDH2, CEACAM5, CHIT1, CHST12, CLC, CLEC10A, COL1A2, CPA3, CSF1R, CTLA4, CTSK, CTSW, CX3CR1, CXCL5, CXCR1, CXCR2, CXCR6, DCLK1, DLX5, DNAH11, EGR1, ENO1, EPS8, FCGR3B, FEZ1, FGF13, FGF8, FGFR3, FLT1, FOXJ1, GAS6, GNLY, GPR171, GPR183, GPR37L1, GZMA, GZMB, H2BC9, H3-3B, HAVCR2, HEXB, HEY1, HLA-DQB1, HMOX2, HOPX, HSPB6, IFIT1, IKZF2, IL10RA, IL12A, IL12RB2, IL6, IPCEF1, KIR3DL1, KLF12, KLRD1, KLRK1, LGALS7, LIME1, LRP1, LSM6, LTA, LY9, MMP7, MMRN1, MOG, MX1, MYRF, NCR3, NHERF2, NLRC5, NOG, NPR1, NPY, NR2E1, NRG1, OC90, OMP, OTOL1, P2RY14, PC, PCNA, PCSK2, PRKCQ, RAD51AP1, RPL21, RRAS2, S1PR3, SDK2, SEC24C, SERTM1, SIGLEC1, SKAP2, SLC12A2, SLC30A5, SLC5A5, SORL1, SPP1, STAT3, SUSD5, TAGLN, TCOF1, TFAP4, THOC1, TREM1, TUBB3, VSNL1

Column: Table_1.xls-Sheet1-Unnamed_8
Caption: from the work of Olah et al. (18) More detailed information is listed in **Table S1**  Click here for additional data file
Genes (128): ABCC9, ACACB, ACTA2, ACVR2A, ADCY3, AGR2, APCDD1, AQP4, ASPA, ASPSCR1, AURKB, BCL11B, BRAF, C1QA, C1QL1, CCL18, CCL19, CCL20, CCL22, CCL4, CCL5, CCL8, CCR2, CCR3, CD177, CD180, CD19, CD247, CD248, CD27, CD38, CD3D, CD3E, CD3G, CD4, CD6, CD68, CD69, CD79A, CD86, CD8A, CDK5R1, CEACAM8, CLC, CLEC1B, CLEC5A, CMA1, COG4, COL3A1, CSF1, CSF1R, CSPG4, CTLA4, CTSC, CTXN2, CXCR2, DCLK1, DOCK2, DOCK6, DOK6, DUSP14, DUSP4, DYNC1I1, ELFN2, ENG, FASLG, FCGR3B, FLI1, GALC, GATA2, GZMA, GZMB, GZMH, HBEGF, HLA-DQA1, IFIT3, IL12B, IL21R, IL26, IL2RA, IL4R, IL7R, KLHL3, KLRK1, KNG1, KRT20, LGALS9, LHFPL6, LPAR6, MAP4K1, MEFV, MFGE8, MMP11, MYBPC1, MYL9, NDRG1, NEFH, NEFM, NKAIN4, NR1D1, OTX1, PGF, PIK3AP1, PLCG1, PLK4, PLS3, PRIMA1, PSMD4, PTGDS, RHOB, RORA, RPS27A, RTN1, SLC25A37, SPON1, ST3GAL1, STMN2, SYT17, TAPBP, TGFBR2, TIGIT, TMEM151A, TMEM176B, TPSB2, UBE2C, WIF1, ZBTB32, ZDHHC18

Column: Table_1.xls-Sheet1-Unnamed_9
Caption: from the work of Olah et al. (18) More detailed information is listed in **Table S1**  Click here for additional data file
Genes (126): ADAMTS16, ADAMTS20, ADAMTS5, ARHGAP8, ASPN, ATP1A2, BATF, BTBD9, CCL22, CCL5, CCL7, CCR3, CCR4, CD180, CD19, CD1D, CD2, CD209, CD28, CD300A, CD38, CD3D, CD3E, CD3G, CD40LG, CD5, CD6, CD7, CD79A, CD79B, CD8B, CDA, CDK2AP1, CDK2AP2, CDO1, CDYL, CHST9, CIDEA, CIITA, CLC, CLDN11, CLEC14A, CLIP1, COL5A1, COL6A1, COLEC12, CPA3, CR2, CRYAB, CSF2RA, CTLA4, CX3CR1, CXCL10, CXCL5, CXCR3, DACH1, DCN, DLX1, E2F1, ERMN, EVI2B, FFAR2, FOXP3, FPR2, GALNT6, GART, GDF10, GNLY, H1-2, H2BC21, HES1, ICOS, IGF2, IL17A, IL23A, INPP4B, ITGA9, ITK, ITM2A, KCNJ8, KIF13A, KLRK1, LAG3, LAMA3, LUZP2, LY9, LYN, MB, MCM3AP, MME, MOXD1, MS4A1, MS4A6A, MYH9, NAB2, NKG7, NMU, NRSN1, NTSR2, PLA2G6, PLOD2, PMEPA1, POLR2J3, PVALB, RING1, RPS12, RREB1, RSRP1, SCGB1D2, SEMA5B, SLAMF1, SLC1A3, SLC30A3, SPON2, ST3GAL6, ST8SIA1, TBC1D5, TBX21, THBS1, TIPIN, TK1, TP53TG5, TPSAB1, VSIR, WHRN, WNT2B

Column: Table_1.xls-Sheet1-Unnamed_10
Caption: from the work of Olah et al. (18) More detailed information is listed in **Table S1**  Click here for additional data file
Genes (119): ADAMTS4, ADCY1, AIF1, ASF1A, AURKB, BCAR3, BLK, CASP8, CCL5, CCL8, CCR3, CD19, CD1A, CD1C, CD248, CD33, CD3D, CD3G, CD4, CD5, CD68, CD69, CD83, CD96, CDC25A, CEACAM3, CMA1, COL5A2, COL6A2, CSF1R, CSF2, CSF3R, CTNS, CYLD, DAPK2, DCC, DDX17, DENND5B, DHX16, DLC1, DLX6, EIF5A2, EMP1, EOMES, EPN2, ERRFI1, FCGR3B, FCN1, FGFR3, FOXQ1, GABBR2, GALC, GGT1, GJB6, GMFB, GNG13, GPC4, GPR15, GRIN3A, GZMH, GZMM, H3C4, HEY2, HLA-DPB1, HSPA6, IFNG, IQCK, ITIH4, KCNC3, KCNK13, KDR, KIF2C, KIR3DL2, LAMB3, LCK, LIMD2, MADD, MAG, MFAP2, MMRN2, MOBP, MOG, MS4A6A, MX1, MYBL2, MYH11, NCOR2, NEIL3, NKG7, NMUR1, OSBPL1A, PDCD1, PDIA6, PGCKA1, PGLYRP1, PHKG1, PIM2, PLEKHA7, POU3F2, RBPMS, RGS16, RGS9, RPS2, SDC4, SF1, SHROOM3, SIRPB1, SIT1, SNTB1, SOX10, TAX1BP3, TBXA2R, TC2N, TNFRSF4, TTC38, UBE2E3, WSB1, XCL1, ZFP36

Column: Table_1.xls-Sheet1-Unnamed_11
Caption: from the work of Olah et al. (18) More detailed information is listed in **Table S1**  Click here for additional data file
Genes (116): ADAMTS5, ADH1B, AKT3, AMBN, ANGPT1, APOE, BEX1, BMP7, BTG1, BUB1, C1QB, CALD1, CCL8, CCR7, CD1B, CD1C, CD22, CD28, CD3G, CD4, CD40LG, CD5, CD68, CD7, CD8A, CDC5L, CDH22, CDHR1, CDK6, CFP, CHI3L1, COL6A1, COL6A3, CPA3, CSF2, CTLA4, CTSG, CXCL14, CXCR4, CXCR5, CYBB, DENND3, DEPDC5, DLEC1, DNAH3, DYSF, EAF2, EMP3, EWSR1, FCRL2, FCRL5, FGF3, FRYL, FUT8, FXYD3, GALNT8, GBX2, GIMAP4, GSTA4, GUCA1A, H4C8, HMGN2, HTR1B, ID4, IL21R, IL5, ITGA1, KCNMB2, KCTD5, KIR2DL4, KLRB1, KLRD1, KLRK1, KMT2A, LAMA4, LAMC2, LST1, LTA, LY9, MEFV, MPPE1, MSR1, MYO1F, OAS1, OLFM4, OLFML3, PADI4, PAX2, PLN, PRF1, PRSS23, PTCHD1, PTGDR2, RAI2, RPS18, SAT1, SH3PXD2B, SIRPA, SIRPG, SLC16A7, SLC22A15, SOX4, SP140, SST, STAT5B, TIPE2, TKTL1, TMEM47, TMSB15A, TNFSF4, TPBG, TPSAB1, TRAT1, TSPAN2, UNC5B, XYLT1

Column: Table_1.xls-Sheet1-Unnamed_12
Caption: from the work of Olah et al. (18) More detailed information is listed in **Table S1**  Click here for additional data file
Genes (113): ACTG2, AK7, ANGPT2, ATM, BANP, BLK, CALY, CARD9, CCR7, CD1C, CD22, CD27, CD38, CD40LG, CD6, CD7, CD70, CD8A, CD8B, CDA, CEACAM8, CFAP161, CFP, CHI3L1, CHI3L2, CNN1, COL6A2, COL8A2, COX6A2, CRISP3, CSF2, CTLA4, CXCL12, CXCL3, CYP27A1, DCX, DGKH, DPEP2, EGFL7, ELAPOR1, EOMES, ETV1, EVA1C, EWSR1, FCGR3A, FCRL2, FGR, FJX1, FLI1, FTH1, FZD8, GIMAP6, GPX1, H2BC12, HS3ST4, ICOSLG, IL13, IL6R, INHBA, ITM2A, KCNJ15, KIR3DL2, L1TD1, LAX1, LGMN, LILRB4, LOX, LRRN1, ME1, MKI67, MPPED1, MRPS30, MS4A2, NFATC3, OAS2, PADI4, PAX5, PCM1, PCOLCE2, PDE1B, PHEX, PLEKHH1, PLK1, PREX2, PURA, PVRIG, PYGM, RAB3C, RHOJ, S100A2, SAT1, SGCA, SIGIRR, SLC27A1, SLC34A2, SMCP, SNX8, SRSF10, SRSF7, STARD8, SYNGR1, SYNGR3, TM4SF1, TMEM163, TNC, TRIB2, TSPAN32, TTLL7, UBE2C, USP14, VAV1, WSCD2, ZAP70

Column: Table_1.xls-Sheet1-Unnamed_13
Caption: from the work of Olah et al. (18) More detailed information is listed in **Table S1**  Click here for additional data file
Genes (107): ACSL4, ADGRE1, APBA2, APOD, ARHGEF1, C1QC, CA1, CA2, CCNB1, CD1B, CD1E, CD37, CD40, CD6, CD70, CD8B, CFP, CHEK1, CHI3L1, CHIT1, CHST15, CLC, CLSTN2, COL17A1, COL4A2, COL6A3, CPLX2, CSF1, CST7, CTLA4, CTSG, CTSS, CXCL13, CXCR2, CYTL1, DDHD1, DPP4, DVL1, ELN, EZR, FASLG, FBLN1, FCAR, FCER1A, FUT5, FXYD6, GGA1, GJA4, GNG7, GPR171, GPR183, GPR85, GZMA, GZMB, HAPLN1, IGF2BP3, IKZF1, INHBB, KCNH3, KCNMB1, KIR3DL3, LAG3, LARP1B, LMAN2L, MAD2L1, MAGED2, MEF2C, MRPS6, MUC3B, MYLK, NDST4, NKTR, OAS3, OBSCN, OLIG1, PLCE1, PLCL2, PLXDC1, PVALB, RADX, RPL13A, RREB1, S100A12, S100B, SIT1, SMAD2, SNTB1, SOX17, ST6GALNAC5, STAP1, STARD13, STRN4, TACO1, TBCD, TEK, TINF2, TNFRSF19, TNFSF9, TOP2A, TPSAB1, TRA, TRIOBP, TRPM3, UBASH3A, UNC13C, VWA3A, ZBTB16

Column: Table_1.xls-Sheet1-Unnamed_14
Caption: from the work of Olah et al. (18) More detailed information is listed in **Table S1**  Click here for additional data file
Genes (104): ABCG2, ADGRE2, ADIRF, AGPAT3, AKR1C2, ARHGAP29, CACNA2D1, CADPS2, CALB1, CCL15, CCR2, CD164L2, CD1E, CD209, CD28, CD40LG, CD69, CD70, CD96, CDH12, CEBPD, CENPF, CHI3L1, CHST15, CLC, CLEC10A, CLU, COCH, COL5A1, CPNE8, CTSW, CXCL13, CXCL3, CXCR6, CYBB, DPP4, EEF1D, EGFL6, EGR3, FAM124B, FAM163B, FBN2, FCAR, FGF18, FGFBP2, FUT9, FYB1, GATA2, GEMIN7, GJB1, GPR25, GRB2, GZMB, GZMK, HADHB, HAUS3, HDAC4, HERC5, ICA1, IKZF1, ITM2A, JAG2, KCNMB1, KIR2DS5, KLRB1, LAIR2, LRRC15, LUM, MCM2, MYO1E, NDUFAF8, NEFL, NFKB1, NPY2R, OTUD1, PACS1, PFN2, PHC3, PLCE1, PNMA3, PODXL, PRF1, PSG11, PTGDS, RGMA, RPP38, RREB1, RRM2, RUNX3, SBF2, SDC4, SERP2, SIK1, THBS1, TLR8, TMSB10, TNS3, TPM1, TRA, TRAF3, TREML2, VWF, ZMAT5, ZWINT

Column: Table_1.xls-Sheet1-Unnamed_15
Caption: from the work of Olah et al. (18) More detailed information is listed in **Table S1**  Click here for additional data file
Genes (102): ABI3, ADGRE3, ANK1, ANOS1, AOAH, APOL3, ARID5B, ATP2B4, BAG2, BEST1, BST2, BTG1, CALD1, CD1A, CD33, CD7, CD72, CD80, CDH17, CDH5, CEACAM3, CEMP1, CFD, CLEC4A, CLIC2, COL11A1, COLQ, CPOX, CREB5, CRTAM, CSF1, CXCL14, CXCL5, CXCR5, CYBB, DEFA4, DNAH6, DPP4, DSC1, EEF1A1, FAM171A1, FAM174B, FCN1, FOSB, GPR171, H1-2, HDC, HLA-DQA1, HMOX2, IL10RA, IPCEF1, KCNJ9, KIR2DS2, KLRF1, LAMB1, LAX1, LEPROTL1, LRIG2, MAGI1, MCM6, MFAP5, MRC2, NDFIP2, NFATC3, NFATC4, NMU, NOTCH2, NRGN, OIP5, OLIG2, OPALIN, OSBPL10, PLCL1, PLD2, POU3F3, PPP1R2, RASGRP2, RBM6, RPA1, RRBP1, SAMD9, SC5D, SERINC3, SH2D1A, SLC17A4, SLC27A2, SLC4A10, SLCO2B1, SNTA1, STAM, STK32A, TBC1D4, TBX21, TM4SF1, TMEM200A, TRIL, TRPM6, TRPS1, TSHR, TUBB, USP53, VCAN

Column: Table_1.xls-Sheet1-Unnamed_16
Caption: from the work of Olah et al. (18) More detailed information is listed in **Table S1**  Click here for additional data file
Genes (102): ADAM28, ADCY1, ARHGEF26, ARPC1A, BAMBI, BLK, BRINP1, CACYBP, CD44, CD6, CD68, CD69, CD79A, CD86, CD96, CEP55, CERK, CHAD, CLEC2D, CLEC5A, CLEC7A, CLIC2, CNTNAP2, CRABP1, CSF2RB, CSF3R, CST7, CTSW, CXCL10, CYP27A1, CYSLTR2, DCHS1, DERA, DGKA, DKK1, DLGAP3, DNAH12, DPT, DUSP5, EDNRA, ELANE, EPHA1, EPN2, FASLG, FCER1A, FPR2, GIMAP4, GNLY, GPR19, GSN, GTF3C1, H2AC8, HERC6, HOXA1, HPSE, IGSF6, IKZF3, IL12RB1, IL7R, IRF7, LDLRAD4, LTK, MMP3, NDRG1, NFIB, PARK7, PIM2, PLCG2, PLP1, PPARG, PPM1B, PPM1D, PPP1R16B, PRDM1, PRSS21, PRUNE2, PTCRA, RORA, RPH3A, RPL14, RPS3A, RRH, SH2D1A, SH2D1B, SIGLEC5, SIRAL2, SIRPB1, SLC27A1, SLIT3, TAC3, TFEC, TIMP3, TNFRSF4, UBE2L3, UBE4A, VCAN, VWA5A, WDFY4, ZFP36L2, ZIC1, ZNF366, ZWINT

Column: Table_1.xls-Sheet1-Unnamed_17
Caption: from the work of Olah et al. (18) More detailed information is listed in **Table S1**  Click here for additional data file
Genes (98): ABTB2, ANP32B, APBA2, ATG2B, CCDC69, CCND2, CD79B, CD96, CDKN2AIP, CHST7, CLEC10A, CNR1, CREB5, CRIP1, CRYBB1, CTLA4, CTSW, CX3CR1, CXCL11, CXCR1, CXCR4, CXCR6, DCSTAMP, DDX60, DPY19L1, DPYSL3, ECT2, EDNRB, ENPP2, ESRRG, FBXW4, FCMR, FFAR2, FOXF2, GADD45A, GFI1, GNLY, GPC4, GPR171, GPX1, GZMB, HEY1, HLA-DQB1, HPGDS, HRH4, IL17RA, IL21, INKA1, ITK, JAG2, KCNS1, KIR2DS1, KLRF1, LCP2, LRGUK, LRP8, MAF, MAML3, MAP1A, MCTP2, MEGF10, MGP, MLLT11, MMP2, MPO, MYBPC1, N4BP2L2, NCR3, NKAIN4, NRDE2, NUP37, PDCD1, PPP1R3B, PTGIR, PTPRT, RAP1GAP, RARA, RPL13, SEL1L3, SIGLEC6, SIRPA, SIRT4, SLC12A4, SLCO2B1, SMC4, SMR3B, SNPH, SPN, STAT4, TIMM8A, TMPRSS3, TNFRSF17, TRIB1, TRMT61A, UACA, VPS54, WNT16, ZNF302

Column: Table_1.xls-Sheet1-Unnamed_18
Caption: from the work of Olah et al. (18) More detailed information is listed in **Table S1**  Click here for additional data file
Genes (102): ABCB4, ADAMTSL1, AKR1B1, ALPL, APBB1, ATF7IP, BCL6, BIRC5, BMP7, CA14, CCP110, CCR4, CD28, CD37, CHD1L, CLDN23, CLEC4A, CLIC2, CR2, CSF3R, CTSW, CXCL13, CXCR2, CYP4F3, DDX50, DGKA, DIRAS2, DLX2, DPP4, DUSP2, EBI3, EDNRA, EGFLAM, EGFR, EGR3, EIF4EBP1, ELANE, EVA1A, FAM43A, FOSB, FYB1, GABRG1, GALNT6, GASK1B, GFOD1, GIPR, GNLY, GPR171, GZMB, HDC, HLA-C, HLA-DOB, HPGDS, HPSE, ICOS, IER3, IL18R1, IL22, IL23R, IL34, KLF6, KLK11, KLRD1, LAIR2, LAPTM5, LILRA2, LY9, MAP1B, ME1, NCALD, NEK11, NHSL2, NKTR, NPHP4, P4HA1, PALMD, PDGFRB, PDZRN3, PERP, PSMD4, PSMG3, PSTPIP1, RAMP1, RPS29, RTP4, S1PR5, SEMA5A, SIGIRR, SIGLEC1, SIRPG, SLC7A8, SPARCL1, STAP1, TBC1D22A, TGFB3, THSD7B, TOX, TPBGL, TPP2, ZCCHC8, ZFP36L2, ZNF611

Column: Table_1.xls-Sheet1-Unnamed_19
Caption: from the work of Olah et al. (18) More detailed information is listed in **Table S1**  Click here for additional data file
Genes (96): ASAP2, ATP13A5, ATP1A3, BCAS1, BLNK, BORA, CAT, CD19, CHD4, CLEC10A, CLEC7A, CLSPN, COLQ, COX6C, CP, CR2, CTSW, CXCL10, CXCL9, CXCR5, CYP4A11, DBN1, DGKA, DGKI, DPEP2, DPP4, DSC1, ELN, EZH2, FAP, FLRT2, FLRT3, FLT3LG, FXYD7, FZD3, GASK1B, GBP1, GFI1, GIMAP5, GLCE, GPC4, GPM6B, GPR15, GPR18, GPR183, GSTT1, GZMA, GZMH, HNRNPA1, HPGDS, IFIH1, IFNG, IL1A, IL7R, IPCEF1, KAT6A, KCNMB4, KLRG1, LGMN, LMTK1, MARCO, NACA2, NCK2, NDNF, NKTR, OSBP2, PDGFRA, PNPLA7, PRX, PTPN4, PYGM, RASGRP3, RELN, REPS1, RGS5, RHBDF2, ROR1, RPP25, RPRM, RPS14, SEMA3E, SERPINA1, SLAMF1, SLAMF8, SLC7A10, SNRPD1, SNX9, SP8, SRGAP2B, SYT2, TMEM212, TMSB15A, TRAF1, TUBB4A, VWA5A, ZFYVE9

Column: Table_1.xls-Sheet1-Unnamed_20
Caption: from the work of Olah et al. (18) More detailed information is listed in **Table S1**  Click here for additional data file
Genes (93): A1BG, A2M, ADGRE2, APBB1IP, BIN1, CCDC141, CCDC87, CCL4, CCL7, CD244, CD247, CD8A, CEACAM3, CHI3L1, CLIC2, CMA1, CNIH2, CPB1, CREB5, CSTF1, CXCL11, CXCR5, CXCR6, CYBA, CYP27B1, DPP4, DUSP2, EAF2, ESPN, FBN1, FCN1, FEN1, FES, FOLR2, FZR1, GAL3ST4, GATA3, GLDC, GNLY, GPR19, GPR65, GRAP2, GRID2, GSG1, GZMB, H2BC18, HK3, HRH4, HSPB1, ICOS, IL12RB2, IL18R1, IL1B, IL2RA, KCNIP4, KNG1, LAMP3, LIPA, MAPKAPK5, MECOM, MMP8, MYH11, MYT1, NDRG1, NUSAP1, PELI1, PLCE1, PLCG1, PPP2R5C, PSPC1, PTPRU, PVRIG, RALY, RBM20, RBPMS, RGS16, RHOD, RPLP2, S1PR1, SKIL, SLC15A3, SLC7A10, SMAD2, SMPX, STAT1, TGFBR2, TMEM232, TRA, UNK, UTRN, VAMP1, ZBTB40, ZEB1

Column: Table_1.xls-Sheet1-Unnamed_21
Caption: from the work of Olah et al. (18) More detailed information is listed in **Table S1**  Click here for additional data file
Genes (94): ABCA9, ADAMDEC1, ADGRE3, ADGRG3, ARHGAP15, ARHGAP31, BBX, BGN, BTG2, C1QB, CA1, CARTPT, CAVIN1, CCND3, CD3E, CD40LG, CD53, CELSR3, COL27A1, CRIP1, CSF2RB, CXCL13, CYP27A1, DENND5B, DHRS11, DHRS2, DHX58, DPP4, EPB41, FABP4, FCMR, FES, FGF5, FKBP4, FN1, FNDC1, FOXP3, FRAT1, FRMD4A, FZD2, GALR1, GPR171, GZMA, GZMH, GZMM, H2AZ2, HAP1, HSPA4L, HSPB1, HTRA1, IGSF6, IL17A, IL17B, IL33R, INPP5D, IRS2, KCND2, KLRB1, LAG3, LAMA2, LIN28A, LTBR, LTC4S, LUC7L3, MAN1C1, MEF2C, MICAL2, MORC2, MS4A6A, MT2A, NHSL1, NRP1, PALM, PDE3A, PLP1, PLPP3, PSIP1, RAD50, RPP38, RPS6, S100A12, SGCD, SIGLEC6, SLC25A12, SMAD1, SMAD2, SYNJ1, SYT17, TAB2, TAP1, TTN, ZBTB16, ZNF205, ZNF609

Column: Table_1.xls-Sheet1-Unnamed_22
Caption: from the work of Olah et al. (18) More detailed information is listed in **Table S1**  Click here for additional data file
Genes (92): ANKRD55, ARHGAP42, ATF2, ATP11A, ATXN7, BANK1, BTG2, CAPN5, CCDC148, CD163, CD69, CD7, CHI3L2, CHST11, CMKLR2, CNKSR2, COL19A1, COL3A1, CSF1R, CSF3R, CXCL12, CXCR6, DHFR, DHX58, EBI3, EGR2, ETS1, FABP7, FCER1A, FCER2, FCGR3B, FCMR, FLT3LG, FOSB, FRMD8, FZD2, GGT1, GPR18, GPX1, GZMA, GZMB, GZMK, HEY1, HNRNPH1, ICA1, IL18R1, IL26, IL3, INKA2, ITGB4, KLHL26, KLRD1, KRT12, MAP3K2, MARCO, MEF2C, MIA, MITF, MOGAT2, MRFAP1L1, MS4A2, MXD1, MYO1F, NAV3, NID2, OASL, OTUD4, PHLDB2, PLD4, POLD2, POMT1, PRR5L, PTGDS, PTTG1, RORC, RPL18A, SEH1L, SFXN5, SKAP1, SLC7A11, SMAD4, STMN2, SYNJ1, TDP1, TIAM1, TIFA, TMEM39B, TPX2, TRA2B, TRADD, UNC93B1, VAV2

Column: Table_1.xls-Sheet1-Unnamed_23
Caption: from the work of Olah et al. (18) More detailed information is listed in **Table S1**  Click here for additional data file
Genes (92): ANPEP, BEX2, CA5B, CA8, CCR7, CD28, CD3E, CHRNA4, CMKLR2, CX3CL1, CX3CR1, CYP4B1, DUSP2, EBI3, ECM2, EGFL7, EIF4EBP1, ENTPD2, FA2H, FAM107A, FAM163A, FBXL7, FBXO38, FCGR2B, FCGR3B, FCMR, FHL1, FOXM1, FPR1, FRMD4A, GASK1B, GGT5, GM2A, GNG3, GNLY, GRAP2, GYPE, GZMB, GZMH, GZMM, H2BC15, HLA-DRA, HOPX, HS3ST2, ICOS, IGFBP7, IL18RAP, IL2RA, IL5, KLRC2, LRRN3, MLPH, MMP16, MMP9, MOB2, MS4A3, NECAB2, NKG7, NOS1, NTSR1, NUP214, PASK, PCDH17, PDE5A, PGGHG, PHLDB2, PLCG1, PMFBP1, PPM1G, PSME1, RBMS1, RIPOR2, RPS27, RRM2, RSAD2, RSRP1, SMAD2, SOCS3, STARD8, STX16, SYT17, TCF7L1, TGFBR1, THBS4, THUMPD1, TNFRSF10C, TNKS2, TRA, TTLL8, TYW5, UBAP2, ZNF528

Column: Table_1.xls-Sheet1-Unnamed_24
Caption: from the work of Olah et al. (18) More detailed information is listed in **Table S1**  Click here for additional data file
Genes (89): ADCYAP1, AIF1, BCL11B, CALY, CCR7, CD40LG, CD6, CD96, CH25H, CNTN1, COL11A1, CSF3, CYLD, DACH1, EDIL3, EMID1, ETV3, FBXL8, FCER1A, FCGR2B, FCRL2, FFAR2, FILIP1L, FN1, FZD2, FZD6, GJB4, GOLGA8A, GPLD1, GPR171, GSTP1, GSTT1, GZMA, GZMK, GZMM, H2AX, HESX1, IFNG, IL12RB2, IL21, IL3, IL33R, ISG15, KLRD1, KLRF1, LAMA4, LUZP2, MAK, MAPRE3, MRTFB, MS4A4A, MS4A6A, MYB, MYO16, NBEAL1, NCAPH, NCF2, OSBPL11, PDZD2, PHLDB2, PLD4, PLIN1, PLPP3, PSMC5, PTGDR2, PTHLH, RARRES2, RENBP, RPL23A, SCARB2, SH3BP4, SLC15A5, SLC22A4, SLC35A2, SNRPC, STMN3, STRA6, SYNGR3, THADA, TMEM125, TNFAIP8, TPR, TRA, VAMP2, VEGFD, WDHD1, WIF1, WSB1, ZFP36L1

Column: Table_1.xls-Sheet1-Unnamed_25
Caption: from the work of Olah et al. (18) More detailed information is listed in **Table S1**  Click here for additional data file
Genes (90): A2M, ANXA1, ARID5B, ATP13A4, ATP9A, BCAT1, BCL2, BIRC5, CALD1, CCDC60, CCNL1, CD14, CD247, CLDN5, CRTAM, DDX5, DIO1, DSCAML1, EMID1, EPAS1, FAM111A, FCER2, FCRL2, FGFBP2, FLI1, FLT3LG, FMO2, FOXP3, FPR1, FPR3, FRK, GPR19, GPR37, GPR88, GPX8, GRAP2, GZMB, GZMH, HCK, HMGN1, HRH1, HSPA8, ICOS, IDO1, IFIT2, IFITM1, IFNG, IGF1, IL18R1, IL4, IL5RA, ITK, JAML, JCHAIN, KBTBD11, KCNF1, KCNG2, KLK8, KRT1, L2HGDH, LMAN2L, LRRN3, MCC, MDM4, NELL2, NOX3, PAK2, PCED1B, PLA2G7, PRAME, PTPN13, RNF167, RNF34, RORA, RPS19, RTN3, SGCA, SIGLEC6, SLC1A5, SNRPN, SPIB, SYT1, TECPR2, THOP1, TMEM176A, UBXN2B, UNC93B1, USP6NL, ZFPM2, ZNF91

Column: Table_1.xls-Sheet1-Unnamed_26
Caption: from the work of Olah et al. (18) More detailed information is listed in **Table S1**  Click here for additional data file
Genes (91): ABAT, AFAP1L2, ANGPTL2, ARF3, BCAM, BCAT1, BCL11A, BIRC5, BTG3, C1R, CALY, CCL3, CD27, CD79A, CDC123, CSF3R, CYP4F3, DAB2, DHFR, ETS1, FCGR1A, FLVCR2, FNDC3B, FOLR2, FOSB, FPR1, FPR2, FRK, FUT9, GNLY, GP5, GPR171, GPR18, GRIA4, GZMA, GZMB, GZMH, GZMM, HES1, HESX1, HK3, HTR2B, IFI16, IFI44L, IL12RB2, IL18RAP, IL2RB, IL7R, IL9, IRAG2, ITSN1, KLF2, KLRB1, LIME1, LMCD1, MAFB, MAG, MS4A2, MSL3, MYO1B, MYOM3, NDFIP2, NRROS, NTRK1, PADI2, PASK, PDLIM3, PDSS1, PPBP, RBP1, RPL19, RUNX3, S100A9, SBF1, SERP1, SLC24A3, SLC25A37, SLC26A6, SPAG17, TMIGD2, TOP1, TRAF3IP3, TUBA1B, UBASH3A, UBQLN2, UPF2, VCAN, VSNL1, ZNF22, ZNF442, ZNF843

Column: Table_1.xls-Sheet1-Unnamed_27
Caption: from the work of Olah et al. (18) More detailed information is listed in **Table S1**  Click here for additional data file
Genes (86): AAK1, ABHD2, ADGRG3, ANO1, APEX2, ATL2, BCAN, BLVRB, BST1, CALB2, CALD1, CD3D, CD79B, CENPM, COX4I1, DUSP4, EIF2AK2, EPAS1, FIBP, FKBP4, FLI1, FPR3, FUT8, GATA3, GNG7, GPR25, GPR85, GSPT2, GZMB, GZMK, H1-10, HIC1, HIGD1B, HNMT, HPCAL4, HTR2B, IER2, IFIT1, IL18R1, IL26, IL2RA, IL2RB, IL2RG, IPCEF1, ITK, KCNK5, KIF4A, KLRF1, LAG3, MAK, MEIS1, MS4A3, MS4A6A, NCK1, NCR3, NEFL, NME2, NPAT, OLFML2B, P2RX1, P2RY13, PIP4K2A, PLD4, POU6F2, PTN, PTPN5, QPCT, RAI14, RGS22, RGS6, RPL27A, SF3B2, SIGIRR, SLC39A14, SLC6A14, SNTB1, SPTLC2, SRSF5, TBK1, TFRC, TLN2, TMC6, TMEM132D, TTLL7, UBXN2B, VCAM1
